Paper: PMC10776401
Gene lists read by software from the paper's tables and supplementary files (Rummagene). Names were converted to human gene symbols, whatever the organism studied; row order is not kept.

Column: 41375_2023_Article_2082.nxml--Unnamed_0
Caption: have been identified and are heterozygous, which inherited in an autosomal dominant pattern (Table **1**)  Clinical genetics of DBA and DBA-like syndromesRPS7ADRPL5TSR2ARXRPS11
Genes (27): RPL8, RPL10, HEATR3, RPS20, RPS24, RPL3, RPL26, RPL31, RPL18, RPS27, RPS28, RPL15, RPL11, RPS10, RPS17, RPL35A, RPL9, RPL34, GATA1, RPL35, RPS19, RPS26, RPS15A, RPS29, RPL17, RPL10A, RPL27

Column: 41375_2023_Article_2082.nxml--Gene
Caption: have been identified and are heterozygous, which inherited in an autosomal dominant pattern (Table **1**)  Clinical genetics of DBA and DBA-like syndromesRPS7ADRPL5TSR2ARXRPS11
Genes (5): RPS7, RPL5, RPS11, TSR2, AR
